Paper: PMC11877835
Source: Rummagene, which extracts columns of genes from supplementary tables. Genes are given as human symbols even where the study used another organism, and not in the table's order.

Column: 12920_2024_Article_2058.nxml-Table_1-TF
Genes (9): RBPJ, FOXD3, ZNF701, ZNF460, ZNF384, ZNF135, RORC, ZNF354A, RORA
